Paper: PMC11799295
Gene lists read by software from the paper's tables and supplementary files (Rummagene). Names were converted to human gene symbols, whatever the organism studied; row order is not kept.

Column: Table_1.docx-0-Primers
Genes (13): ACTG1, COL1A2, EGF, FHL1, HAVCR1, IFITM3, MAPK3, NFKBIA, PTGS2, PTPN2, RELA, TLR2, TSPAN9
